Paper: PMC5968705
Gene lists read by software from the paper's tables and supplementary files (Rummagene). Names were converted to human gene symbols, whatever the organism studied; row order is not kept.

Column: 13287_2018_Article_891.nxml--Gene
Caption: and normalized to the housekeeping gene HPRT. The primer sequences are displayed in Table **1**  Primer sequencesHPRTVEGFVEGFR2vWFBNIP3COX4I1COX4I2PDK1LDHAMCT4NHE2NHE3CAR9GLUT1GLUT3PGMGYS1PYGL
Genes (14): BNIP3 COX4I1 COX4I2 GYS1 HPRT1 KDR LDHA PDK1 PYGL SLC2A1 SLC2A3 SLC9A2 SLC9A3 VEGFA
